Paper: PMC8110246
Source: Rummagene, which extracts columns of genes from supplementary tables. Genes are given as human symbols even where the study used another organism, and not in the table's order.

Column: NIHMS1549228-supplement-1549228_SuppTables1-9.xlsx-ST_4-Supplementary_Table_4_Significantly_and_differentially_expressed_genes_in_MM-E; NIHMS1549228-supplement-1549228_SourceDataFig2.xlsx-Figure_2_e_g-Source_Data_Table_for_data_associated_with_Figure_2e_and_Figure_2g; NIHMS1549228-supplement-1549228_SourceDataFig2.xlsx-Figure_2f-Source_Data_Table_for_data_associated_with_Figure_2f
Caption: meconium samples (n=50 subjects; n=149 samples, n=87 technical and procedural controls; Supplementary Figure 1; **Supplementary Table 1**)
Genes (244): A2M, A4GALT, ABCG5, ACP7, ACSM2B, ACTN2, ADA, ADGRF1, ADGRL3, ADRA2A, ADRA2C, AFP, AKR1D1, AMN, APOA1, APOA2, APOA4, APOBEC1, APOC3, ARC, ASPDH, AXIN2, B4GALNT3, BAAT, BCL6, BEGAIN, BHMT, C11orf86, C18orf54, C1orf105, C5orf34, C8G, CAPN3, CCKBR, CCL20, CD160, CD200, CD244, CD36, CD3D, CDH12, CDH13, CDR2L, CEP112, CFAP276, CHAC1, CHST2, CIDEC, CLRN1, CNN2, COL9A2, CPVL, CTNNA2, CXCL1, CXCL2, CXCL3, CXCL5, CYP19A1, CYP1A1, CYP2B6, CYP3A4, CYP4X1, CYSLTR1, DGAT2, DNAH5, DNER, DUSP9, DZIP1, EDN1, ELN, ENPP7, EVA1C, EVC, EXPH5, F13B, FAM3B, FBLN2, FBXO16, FGF12, FOSL1, FOXO6, FOXQ1, FRMD1, FRRS1, FSTL1, FZD4, G0S2, G6PC1, GDA, GDPD2, GGT1, GIMAP6, GIMAP7, GK3, GLYAT, GPAT3, GPC4, GPX3, GSTA2, GUCA2B, GZMA, HBEGF, HBM, HES1, HLA-DRB1, HPR, HPSE, IKZF3, KCNAB3, KCNG1, KCNH3, KY, L1TD1, LAMA2, LDLR, LGR5, LINGO1, LPAR3, LTF, MAMDC4, MEGF11, MEX3A, MFAP4, MME, MNS1, MPP1, MROH9, MSI1, MSLN, MSMB, MTSS2, MUC3A, MYC, MYL3, MYO3A, NFKB2, NHS, NKD2, NMUR2, NOS2, NOTCH1, NOTCH4, NPL, NPPC, NR4A1, NR4A3, OR51E1, OTOP3, OVGP1, P2RX2, P2RY12, PABPC4L, PCDH7, PDZK1, PECAM1, PER1, PFKFB4, PHLDA3, PM20D1, PNCK, PNMA1, PNPLA3, POU3F1, PPP2R2B, PPRC1, PROX1, PTH1R, RAB42, RAPGEFL1, RASL10B, RCOR2, REEP1, REEP2, RELB, REN, RGMB, RHOV, ROBO2, RRM2, RUFY4, S100G, SCAMP5, SCN9A, SECTM1, SEPTIN4, SERPINC1, SERPINE2, SERPINI1, SH2D1B, SHBG, SHROOM4, SIX5, SLAMF6, SLC13A5, SLC14A2, SLC15A1, SLC17A1, SLC22A7, SLC28A1, SLC28A2, SLC2A5, SLC2A7, SLC30A8, SLC34A2, SLC34A3, SLC38A3, SLC43A2, SLC9C1, SLN, SOX9, SPACDR, SPANXN2, SPIRE1, SPOCK3, SQLE, ST8SIA4, STAR, STK32C, STUM, SULT1C4, SUMO4, TDRD5, TGM1, THBS1, TM4SF5, TMEM132B, TMIGD1, TMPRSS13, TNFSF15, TPO, TRIB2, TRIM63, TRPM4, TRPV4, TSPAN32, UNC93A, VASN, VSIG2, WHRN, WSCD2, XKRX, ZCCHC24, ZG16, ZNRF3

Column: NIHMS1549228-supplement-1549228_SourceDataFig4.xlsx-Figure_4a-Source_Data_Table_for_data_associated_with_Figure_4a
Genes (47): ADAMTS1, ADGRA1, ANKRD37, ANO4, CCDC136, CCSAP, CHST10, CLEC17A, COL5A1, COMP, CYP1A1, CYP1B1, DENND6B, DOCK11, FAM89A, FCGR2A, FREM1, GLIPR1L2, GLRA3, GPT, HILPDA, HROB, HSPA1L, HYAL1, HYLS1, KCNIP3, KRT6A, LYPD3, MAB21L3, MMP16, MRM1, MXI1, NOL4, OCA2, PCDH18, PDE3B, PPFIA4, RAB3IL1, SEMA6D, SLA, SLC26A7, SLN, ST6GALNAC5, TLR6, TOGARAM2, ZNF853, ZNF860
